Paper: PMC13508787
Gene lists read by software from the paper's tables and supplementary files (Rummagene). Names were converted to human gene symbols, whatever the organism studied; row order is not kept.

Column: msphere.00926-25-s0007.xlsx-Sheet1-Unnamed_2
Genes (110): AGFG2, AKR1B1, AKR1C2, ALPK3, ANK1, ARL4C, ATAD3C, ATP10A, C11orf86, C17orf67, CA2, CALB1, CD70, CDC25B, CDC42EP2, CNNM1, CYFIP2, DNAH11, DNAI4, DRAM1, FABP3, FADS3, FAM131B, FAM131C, FAM20C, FAM53B, FFAR4, FMN1, GAS7, GCHFR, GNAZ, GNE, GPR37L1, H4C8, HEG1, HR, HSD3B1, HSD3B2, IFFO2, IL1B, KCTD17, KHDRBS3, KIAA1549, KLHDC7A, KRABD3, LARP6, LBH, LRFN4, MAN1A1, MED12L, MFAP2, MRPS6, MTARC1, MUC16, MUCL3, MYBL2, NCF2, NDRG4, NEIL2, NEURL3, NR0B2, NXPE1, NXPE2, PAQR5, PC, PHGDH, PLA2G2F, PLA2G3, RAB43, RAPGEF4, RASSF2, RCAN1, RND2, RNF152, SEMA5A, SGO2, SHH, SHISA2, SHISAL1, SLC22A4, SLC2A6, SLC31A2, SLC38A2, SLC38A4, SLC46A3, SLC5A3, SLC6A6, SLC7A6, SLC7A7, SLCO4C1, SMIM3, SPHK1, SPHK2, STC1, STC2, STEAP3, SYT12, TGFBR3, TIMP3, TIPE1, TLR4, TLR6, TMEM170B, TNFSF15, TNS1, TRPM6, TSEN2, UCP2, ZNF385A, ZNF69

Column: msphere.00926-25-s0007.xlsx-Sheet1-Unnamed_4
Genes (111): AGFG2, AKR1B1, AKR1C2, ALPK3, ANK1, ARL4C, ASPRV1, ATAD3C, ATP10A, C11orf86, C17orf67, CA2, CALB1, CD70, CDC25B, CDC42EP2, CNNM1, CYFIP2, DNAH11, DNAI4, DRAM1, FABP3, FADS3, FAM131B, FAM131C, FAM20C, FAM53B, FFAR4, FMN1, GAS7, GCHFR, GNAZ, GNE, GPR37L1, H4C8, HEG1, HR, HSD3B1, HSD3B2, IFFO2, IL1B, KCTD17, KHDRBS3, KIAA1549, KLHDC7A, KRABD3, LARP6, LBH, LRFN4, MAN1A1, MED12L, MFAP2, MRPS6, MTARC1, MUC16, MUCL3, MYBL2, NCF2, NDRG4, NEIL2, NEURL3, NR0B2, NXPE1, NXPE2, PAQR5, PC, PHGDH, PLA2G2F, PLA2G3, RAB43, RAPGEF4, RASSF2, RCAN1, RND2, RNF152, SEMA5A, SGO2, SHH, SHISA2, SHISAL1, SLC22A4, SLC2A6, SLC31A2, SLC38A2, SLC38A4, SLC46A3, SLC5A3, SLC6A6, SLC7A6, SLC7A7, SLCO4C1, SMIM3, SPHK1, SPHK2, STC1, STC2, STEAP3, SYT12, TGFBR3, TIMP3, TIPE1, TLR4, TLR6, TMEM170B, TNFSF15, TNS1, TRPM6, TSEN2, UCP2, ZNF385A, ZNF69
